Paper: PMC12738316
Source: Rummagene, which extracts columns of genes from supplementary tables. Genes are given as human symbols even where the study used another organism, and not in the table's order.

Column: Table2.xlsx-Table_S10-Table_S10_Shared_featured_genes_between_ABCs_and_AtM_B_cells
Genes (164): ABHD6, ACP5, ADGRE5, ADGRG5, ALOX5AP, ARHGAP25, ARL4D, ARL6IP5, ARPC5L, ASAH1, ATP6V0E1, B2M, BCAR3, BCL2A1, BHLHE40, BHLHE41, BLVRB, CCND3, CD19, CD200R1, CD22, CD48, CD72, CD74, CD79A, CD82, CD84, CD86, CD99, CDK14, CEMIP2, CIB1, CLEC2D, CLECL1, CLIC1, CMTM3, COTL1, CREM, CSK, CYRIA, CYTH4, DAPP1, DUSP2, DUSP4, EFHD2, EHBP1L1, EMP3, ENC1, FAM3C, FCGR2B, FCRL2, FCRL3, FCRL5, FCRLA, FGD4, FGR, GABARAPL2, GDI2, GLA, GPCPD1, GPR137B, GPR18, GPR65, GRN, GSTP1, HCK, HCST, HES1, HES4, HLA-DPA1, HLA-DPB1, HLA-DQB1, HLA-DQB2, HLA-DRB1, HOPX, HSPB1, ID3, IDI1, IFNLR1, INPP5F, IRAG2, ISCU, ITGAX, ITGB2, ITGB7, KLF2, LAPTM5, LBH, LGALS1, LGMN, LILRB1, LILRB2, LITAF, LRRK2, LY6E, MACROD2, MAP3K8, MCL1, MEF2A, METRNL, MS4A1, NR4A2, PDIA6, PEA15, PLEK, PLEKHO1, PLIN2, PLXNC1, POLH, POU2F2, PRAG1, PRNP, PSAP, PTPN22, RAB29, RANBP2, RBPMS2, RGCC, RGS1, RGS2, RHOA, RHOB, S100A11, SAMSN1, SAT1, SCIMP, SCPEP1, SEC61B, SELENOW, SERPINB1, SERPINB6, SERTAD3, SH3BGRL3, SH3BP2, SIGLEC6, SKAP2, SLAMF6, SLAMF7, SLC11A1, SLC38A1, SMC6, SOX5, SREBF2, SRGN, SYT1, TBX21, TENT5A, TFEB, TFEC, THEMIS2, TLN1, TMSB4X, TNFRSF13B, TNFRSF1B, TNIP2, TOX, TSC22D3, TSPAN3, TUBB6, VOPP1, WSB1, ZBTB32, ZEB2, ZFAND5

Column: Table2.xlsx-Table_S10-Unnamed_1
Genes (318): ACP5, ADAM28, ADGRE5, AKAP13, AKT2, ALDOA, ALG13, ALOX5AP, ANXA2, ARHGAP25, ARID5A, ARID5B, ARL4C, ARL5A, ARPC2, ARPC5L, ASAH1, ATP1A1, ATP5F1E, ATP5MC2, ATP5MG, ATP6V0B, ATP6V0C, ATP6V0D1, ATP6V0E1, ATP6V1F, B2M, B4GALT1, BCAS2, BCL2A1, BORCS5, BRK1, CALM1, CALM2, CAPNS1, CBLB, CCDC50, CD164, CD19, CD47, CD63, CD72, CD74, CD79A, CD82, CD86, CD99, CDK2AP2, CDKN1A, CDKN2D, CHCHD2, CHD1, CHLSN, CIB1, CLEC2D, CLECL1, CLIC1, CLIP1, CLK1, CMTM6, CNIH1, COTL1, COX8A, CREM, CRIP1, CSRNP1, CYCS, CYP51A1, CYRIA, CYTH4, DAPP1, DBNL, DNAAF2, DUSP2, DUSP5, EEA1, EFHD2, EHBP1L1, EIF1, EIF4A3, EIF4E, EMD, EMP3, ENC1, EZR, FAM3C, FARP2, FCGR2B, FCRL2, FCRL3, FCRL5, FCRLA, FGR, FLNA, FTH1, FTL, GABARAP, GABARAPL2, GAPDH, GDI2, GGA2, GLUD1, GNG5, GPCPD1, GPR137B, GPR18, GPR183, GRB2, GRN, GSTP1, GUK1, H2AZ1, H2AZ2, H3-3B, HCK, HCST, HERPUD1, HLA-A, HLA-B, HLA-C, HLA-DMA, HLA-DPA1, HLA-DPB1, HLA-DQA1, HLA-DQA2, HLA-DQB1, HLA-DRA, HLA-DRB1, HLA-DRB5, HSPA5, HSPB1, HSPE1, IDI1, IDS, IFI30, IFITM2, IL10RA, INSIG1, IRAG2, IRF2BP2, ISCA1, ISCU, ISG15, ITGAX, ITGB1, ITGB2, ITGB7, ITM2C, JAZF1, KLF2, KLF3, KLF6, KPNA2, KRAS, LAPTM5, LBH, LGALS1, LHPP, LILRB1, LITAF, LPCAT1, LRRFIP1, LRRK2, LSP1, LY6E, LY9, MANBA, MAP1LC3B, MAP3K8, MAP4K1, MAPRE2, MCL1, MEF2A, MICAL1, MIDN, MS4A1, MTCH1, MTSS1, MX1, MYADM, MYL12B, MYL6, MYO9B, NAMPT, NBEAL1, NDUFB2, NDUFS5, NFATC2, NICOL1, NIN, NIPA2, NOP53, NR4A1, NR4A2, NR4A3, NRROS, NUDT4, OAZ1, ODC1, OGDH, OST4, OTUD1, PABPC4, PARP15, PCDH9, PCSK7, PDIA6, PEA15, PER1, PHACTR1, PHF20, PIKFYVE, PKM, PLAC8, PLEK, PLEKHO1, POLR2L, POMP, POU2F2, PPDPF, PPP1R14A, PPP1R15A, PPP3CC, PRDX1, PRKX, PSAP, PTK2, PTP4A1, PTP4A2, PTPN1, PTPN2, PTPN22, PTPN6, RAB11FIP1, RAB29, RABAC1, RABGAP1L, RACK1, RANBP2, RASGEF1B, RASGRP1, RFTN1, RGCC, RGS1, RGS2, RHOA, RHOB, RIN3, RNF141, RNF19A, RPS27L, S100A10, S100A11, S100A6, SARAF, SAT1, SBDS, SCIMP, SEC61B, SELENOK, SEMA4B, SERF2, SERPINB1, SERPINB9, SERTAD1, SH3BGRL3, SLBP, SLC25A3, SLC38A1, SLC75A1, SNN, SNU13, SNX3, SOX5, SPI1, SREBF2, SRGN, SS18L2, ST6GAL1, ST8SIA4, STAT3, SUB1, SUMO3, SYK, TCIRG1, TFEB, THEMIS2, TMA7, TMSB4X, TNFRSF13B, TNFRSF1B, TNIP2, TPM3, TPM4, TSC22D3, TSPAN3, TTN, TUBA4A, TUBB4B, TUBB6, UBC, UBL5, UBR4, UCP2, UGCG, USP36, VIM, VOPP1, WIPF1, WSB1, XBP1, YPEL5, YWHAH, ZBTB32, ZEB2, ZFAND5, ZFP36, ZNF331

Column: Table2.xlsx-Table_S10-Unnamed_2
Genes (56): ABHD6, ADGRG5, ARL4D, ARL6IP5, BCAR3, BHLHE40, BHLHE41, BLVRB, CCND3, CD200R1, CD22, CD48, CD84, CDK14, CEMIP2, CMTM3, CSK, DUSP4, FGD4, GLA, GPR65, HES1, HES4, HLA-DQB2, HOPX, ID3, IFNLR1, INPP5F, LGMN, LILRB2, MACROD2, METRNL, PLIN2, PLXNC1, POLH, PRAG1, PRNP, RBPMS2, SAMSN1, SCPEP1, SELENOW, SERPINB6, SERTAD3, SH3BP2, SIGLEC6, SKAP2, SLAMF6, SLAMF7, SLC11A1, SMC6, SYT1, TBX21, TENT5A, TFEC, TLN1, TOX

Column: Table2.xlsx-Table_S10-Unnamed_3
Genes (210): ADAM28, AKAP13, AKT2, ALDOA, ALG13, ANXA2, ARID5A, ARID5B, ARL4C, ARL5A, ARPC2, ATP1A1, ATP5F1E, ATP5MC2, ATP5MG, ATP6V0B, ATP6V0C, ATP6V0D1, ATP6V1F, B4GALT1, BCAS2, BORCS5, BRK1, CALM1, CALM2, CAPNS1, CBLB, CCDC50, CD164, CD47, CD63, CDK2AP2, CDKN1A, CDKN2D, CHCHD2, CHD1, CHLSN, CLIP1, CLK1, CMTM6, CNIH1, COX8A, CRIP1, CSRNP1, CYCS, CYP51A1, DBNL, DNAAF2, DUSP5, EEA1, EIF1, EIF4A3, EIF4E, EMD, EZR, FARP2, FLNA, FTH1, FTL, GABARAP, GAPDH, GGA2, GLUD1, GNG5, GPR183, GRB2, GUK1, H2AZ1, H2AZ2, H3-3B, HERPUD1, HLA-A, HLA-B, HLA-C, HLA-DMA, HLA-DQA1, HLA-DQA2, HLA-DRA, HLA-DRB5, HSPA5, HSPE1, IDS, IFI30, IFITM2, IL10RA, INSIG1, IRF2BP2, ISCA1, ISG15, ITGB1, ITM2C, JAZF1, KLF3, KLF6, KPNA2, KRAS, LHPP, LPCAT1, LRRFIP1, LSP1, LY9, MANBA, MAP1LC3B, MAP4K1, MAPRE2, MICAL1, MIDN, MTCH1, MTSS1, MX1, MYADM, MYL12B, MYL6, MYO9B, NAMPT, NBEAL1, NDUFB2, NDUFS5, NFATC2, NICOL1, NIN, NIPA2, NOP53, NR4A1, NR4A3, NRROS, NUDT4, OAZ1, ODC1, OGDH, OST4, OTUD1, PABPC4, PARP15, PCDH9, PCSK7, PER1, PHACTR1, PHF20, PIKFYVE, PKM, PLAC8, POLR2L, POMP, PPDPF, PPP1R14A, PPP1R15A, PPP3CC, PRDX1, PRKX, PTK2, PTP4A1, PTP4A2, PTPN1, PTPN2, PTPN6, RAB11FIP1, RABAC1, RABGAP1L, RACK1, RASGEF1B, RASGRP1, RFTN1, RIN3, RNF141, RNF19A, RPS27L, S100A10, S100A6, SARAF, SBDS, SELENOK, SEMA4B, SERF2, SERPINB9, SERTAD1, SLBP, SLC25A3, SLC75A1, SNN, SNU13, SNX3, SPI1, SS18L2, ST6GAL1, ST8SIA4, STAT3, SUB1, SUMO3, SYK, TCIRG1, TMA7, TPM3, TPM4, TTN, TUBA4A, TUBB4B, UBC, UBL5, UBR4, UCP2, UGCG, USP36, VIM, WIPF1, XBP1, YPEL5, YWHAH, ZFP36, ZNF331

Column: Table2.xlsx-Table_S10-Unnamed_4
Genes (108): ACP5, ADGRE5, ALOX5AP, ARHGAP25, ARPC5L, ASAH1, ATP6V0E1, B2M, BCL2A1, CD19, CD72, CD74, CD79A, CD82, CD86, CD99, CIB1, CLEC2D, CLECL1, CLIC1, COTL1, CREM, CYRIA, CYTH4, DAPP1, DUSP2, EFHD2, EHBP1L1, EMP3, ENC1, FAM3C, FCGR2B, FCRL2, FCRL3, FCRL5, FCRLA, FGR, GABARAPL2, GDI2, GPCPD1, GPR137B, GPR18, GRN, GSTP1, HCK, HCST, HLA-DPA1, HLA-DPB1, HLA-DQB1, HLA-DRB1, HSPB1, IDI1, IRAG2, ISCU, ITGAX, ITGB2, ITGB7, KLF2, LAPTM5, LBH, LGALS1, LILRB1, LITAF, LRRK2, LY6E, MAP3K8, MCL1, MEF2A, MS4A1, NR4A2, PDIA6, PEA15, PLEK, PLEKHO1, POU2F2, PSAP, PTPN22, RAB29, RANBP2, RGCC, RGS1, RGS2, RHOA, RHOB, S100A11, SAT1, SCIMP, SEC61B, SERPINB1, SH3BGRL3, SLC38A1, SOX5, SREBF2, SRGN, TFEB, THEMIS2, TMSB4X, TNFRSF13B, TNFRSF1B, TNIP2, TSC22D3, TSPAN3, TUBB6, VOPP1, WSB1, ZBTB32, ZEB2, ZFAND5
